Paper: PMC8688588
Gene lists read by software from the paper's tables and supplementary files (Rummagene). Names were converted to human gene symbols, whatever the organism studied; row order is not kept.

Column: mmc3.docx-0-Supplemental_Table_3_Gene_expression
Genes (12): SOCS2, ANGPTL4, PTEN, SLC2A4, ABHD5, CIDEC, LIPE, CISH, IGF1, NDC80, G0S2, PNPLA2
